Paper: PMC10518647
Gene lists read by software from the paper's tables and supplementary files (Rummagene). Names were converted to human gene symbols, whatever the organism studied; row order is not kept.

Column: etm-26-04-12177.nxml--Gene
Caption: Meanwhile, the top 5 downregulated differential glycoproteins were PTPRK, NRXN1, LAMA2, EFNA4 and PCDH19 (**Table V**)  Top 5 differentially expressed glycoproteins between IgAN compared with healthy controlsCPCNDP1BCHEGPLD1AFMPTPRKNRXN1LAMA2EFNA4PCDH19
Genes (10): AFM, BCHE, CNDP1, CP, EFNA4, GPLD1, LAMA2, NRXN1, PCDH19, PTPRK
